Paper: PMC6386176
Source: Rummagene, which extracts columns of genes from supplementary tables. Genes are given as human symbols even where the study used another organism, and not in the table's order.

Column: v1.xml-Table_1-Gene
Genes (5): CADM2, NCAM1, SDK1, SMG6, ZNF704

Column: v1.xml-Table_2-Locus
Genes (29): ACAD10, ALDH2, APOBR, AS3MT, ATP2A1, ATXN2L, BORCS7, CLN3, CNNM2, EIF3C, EIF3CL, IL27, KIAA1586, MAPKAPK5, NFATC2IP, NPC1, NPIPB7, NPIPB9, NT5C2, PHF13, RAB23, RABEP2, SGF29, SH2B1, SULT1A1, SULT1A2, TMEM116, TSR1, TUFM
